Paper: PMC12481541
Gene lists read by software from the paper's tables and supplementary files (Rummagene). Names were converted to human gene symbols, whatever the organism studied; row order is not kept.

Column: YRER_A_2565033_SM5045.docx-0-Gene
Genes (11): SIRT1, GAPDH, NQO1, PARP1, NMNAT2, NAMPT, NMNAT1, CD38, NMNAT3, SIRT3, HMOX1
